Paper: PMC9086359
Source: Rummagene, which extracts columns of genes from supplementary tables. Genes are given as human symbols even where the study used another organism, and not in the table's order.

Column: Table2.XLSX-complete_data-Name
Caption: Click here for additional data file
Genes (951): AAAS ABCD1 ABCF1 ABCG2 ABHD4 ABHD5 ACACA ACLY ACSL3 ACSL4 ACTB ACTBL2 ACTC1 ACTL6A ACTN2 ACTN4 ADAM12 ADNP ADPGK AGPS AHNAK AHNAK2 AHSA1 AIFM2 AIMP1 AKAP9 ALB ALDH3A2 ALDOA ALDOC ALG13 ALG2 ALG5 ALYREF ANKLE2 ANKRD13C ANTXR1 ANXA1 ANXA2 ANXA5 AP2A1 AP2B1 AP2M1 APEX1 APMAP APOOL ARF4 ARFGAP1 ARL1 ARL6IP1 ARL6IP5 ARL8B ASPH ATF1 ATG2A ATL2 ATL3 ATP12A ATP1A1 ATP1B1 ATP1B3 ATP2A2 ATP2B1 ATP5F1A ATP5F1B ATP5F1C ATP5ME ATP5PO ATP6AP1 AUP1 AZGP1 B2M B4GALT1 BAG2 BANF1 BASP1 BAZ1B BCAP31 BET1 BLMH BPNT2 BRIX1 BSG BST2 BTAF1 BUB3 BYSL C18orf32 C1QBP C4BPA CACNA1H CAD CALM1 CALML5 CALR CALU CAMK2B CAND1 CANX CAPRIN1 CAPZA1 CARS1 CASP14 CAT CAV2 CBX3 CCDC47 CCNB1 CCNB2 CCT2 CCT3 CCT4 CCT5 CCT6A CCT7 CCT8 CD109 CD151 CD276 CD44 CD55 CD59 CD63 CD81 CD99 CDC42 CDK1 CDK5RAP3 CDSN CEBPB CERS2 CFL1 CHAF1A CHAF1B CHD1L CHD4 CHMP6 CIMAP1C CISD2 CKAP4 CKS1B CKS2 CLINT1 CLPTM1 CLPTM1L CLTC CNP CNPY2 CNPY3 COLGALT1 COMT COPA COPB2 COPG1 COPZ1 CORO1C CPS1 CPT1A CRTAP CSE1L CSTA CSTF2T CTDNEP1 CTNND1 CTSD CUTA CYB5B CYB5R3 CYP51A1 CYRIB DAB2 DARS1 DCD DDB1 DDOST DDX1 DDX17 DDX21 DDX3X DDX3Y DDX5 DEFA1 DEK DERL2 DESI2 DHCR24 DHDDS DHRS1 DHRS3 DHRSX DHX9 DNAJA1 DNAJA2 DNAJB11 DNAJB12 DNAJC14 DNAJC9 DNM2 DNMT1 DPM1 DPM3 DSC1 DSC3 DSG1 DSG2 DSP DYNC1H1 DYNC1I2 DYNC1LI1 DYNLL1 EBAG9 ECM1 EEF1A1 EEF1B2 EEF1D EEF1G EEF2 EFTUD2 EHBP1L1 EIF2AK2 EIF2S1 EIF2S3 EIF4A1 EIF4A3 EIF5B ELAVL1 ELMOD2 ELOB ELOVL1 EMC1 EMC2 EMC7 EMD EMG1 ENO1 EPB41L2 EPHX1 EPPK1 EPRS1 ERGIC1 ERH ERLIN1 ERLIN2 ERO1A ERP29 ERP44 ESYT1 ETFA EYS EZR F5 FAAH2 FABP5 FAF2 FAM177A1 FANCI FAR1 FASN FAU FBL FBXL2 FBXL20 FEN1 FKBP10 FKBP2 FLNA FLOT1 FNDC3A FOLR1 FUBP1 FUS GALNT2 GANAB GAPDH GATAD2A GCN1 GDE1 GK5 GLG1 GM2A GNA11 GNAI1 GNAI2 GNAI3 GNAS GNB1 GNB2 GNB4 GNG12 GNPAT GPAT4 GPRC5A GPX8 GSK3B GTF2I H1-2 H1-3 H1-4 H1-5 H2AC11 H2AC18 H2AC21 H2AC4 H2AX H2AZ1 H2BC11 H2BC12 H2BC17 H2BC5 H3C1 H3C15 H4C1 HACD2 HACD3 HBA1 HDAC2 HDGF HEATR5B HILPDA HINT3 HLA-A HLA-B HLTF HM13 HMGA1 HMGB1 HMGB2 HMGB3 HMOX1 HMOX2 HNRNPA0 HNRNPA1 HNRNPA2B1 HNRNPA3 HNRNPAB HNRNPC HNRNPD HNRNPDL HNRNPF HNRNPH1 HNRNPK HNRNPL HNRNPM HNRNPR HNRNPU HRNR HSD17B11 HSD17B12 HSD17B4 HSD17B7 HSD3B7 HSDL1 HSDL2 HSP90AA1 HSP90AB1 HSP90B1 HSPA13 HSPA1A HSPA5 HSPA6 HSPA8 HSPA9 HSPB1 HSPD1 HSPE1 HSPH1 HTATIP2 HYOU1 IARS1 ICAM1 IFI16 IGF2BP1 IKBIP ILF2 ILF3 IP6K1 IPO5 IPO7 IQGAP1 ITGB1 ITGB6 ITPR1 JUP KARS1 KATNAL2 KDSR KHSRP KIF16B KIF4A KIF5B KPLCE KPNB1 KPRP KRAS KRT1 KRT10 KRT14 KRT16 KRT17 KRT18 KRT2 KRT23 KRT27 KRT5 KRT6B KRT6C KRT7 KRT71 KRT77 KRT78 KRT8 KRT80 KRT9 KRTAP3-1 KTN1 L1CAM LAMP1 LBR LCK LCN1 LDAF1 LDAH LDHA LDHB LETM1 LETMD1 LGALS1 LGALS3BP LMAN1 LMAN2 LMNA LMNB1 LMNB2 LPCAT1 LPCAT2 LPCAT4 LRPPRC LRRC59 LSS LTBP1 LY6E LYPD3 M6PR MACROH2A1 MAGT1 MANF MAP1S MAP4 MARCKS MARCKSL1 MARK2 MATR3 MBLAC2 MBOAT7 MCAM MDH2 MESD METTL9 MGST2 MIER1 MISO1 MKI67 MLEC MLX MMGT1 MPP7 MSH2 MSN MTARC1 MTDH MUC16 MYDGF MYH9 MYL1 MYL12B MYL6 MYO1C MYOF NAA60 NACA NACC1 NADSYN1 NAP1L1 NCLN NCSTN NDUFAF2 NENF NIBAN2 NME2 NOMO2 NOMO3 NONO NOP2 NOP9 NOTCH2 NPC2 NPLOC4 NPM1 NPTN NRAS NSDHL NSF NUCB1 NUCLEOLIN NUP107 NUP155 NUP205 NUP210 NUP35 NUP54 NUP93 NUP98 NUS1 OTULINL OXCT1 P4HA1 P4HB PA2G4 PABPC1 PAICS PARP1 PCBP1 PCBP2 PCNA PCYOX1 PDE3A PDIA3 PDIA4 PDIA6 PEX13 PEX14 PEX5 PFN1 PGK1 PGRMC1 PGRMC2 PGS1 PHB1 PHB2 PHGDH PI4KA PICALM PIGK PIP PIP4K2C PISD PITPNB PKM PKMYT1 PLA2G4A PLEC PLIN2 PLIN3 PLIN4 PLIN5 PLOD1 PLOD2 PLOD3 PLXNB2 PNPLA2 PNPLA3 PON2 POR PPIA PPIB PPIF PPP1CA PPP1CB PPP1CC PPP1R15B PPP2R1A PRDX1 PRDX2 PRDX3 PRDX4 PRDX6 PRKCD PRKCSH PRKDC PRPF19 PRPF6 PRR11 PSAP PSAPL1 PSIP1 PSMA2 PSMA5 PSMA6 PSMB5 PSMB6 PSMC6 PSMD12 PSMD2 PTBP1 PTGES PTGES3 PTPN1 QSOX2 RAB10 RAB11A RAB11B RAB12 RAB13 RAB14 RAB18 RAB1A RAB1B RAB20 RAB21 RAB22A RAB24 RAB27A RAB27B RAB29 RAB2A RAB2B RAB30 RAB31 RAB32 RAB33B RAB34 RAB35 RAB3A RAB3D RAB42 RAB43 RAB4A RAB4B RAB5A RAB5B RAB5C RAB6A RAB7A RAB8A RAB9A RABIF RABL3 RAC1 RAD50 RAE1 RALA RALB RAN RANBP2 RANGAP1 RAP1B RARS1 RASEF RBBP4 RBBP7 RBM14 RBM3 RBM8A RBMX RCC1 RCN1 RCN2 RDH10 RDH11 RDH14 RECQL REEP4 REEP5 REEP6 RFX1 RHOA RHOB RHOBTB3 RHOC RHOG RMP64 RPL10 RPL10A RPL11 RPL12 RPL13 RPL13A RPL14 RPL15 RPL17 RPL18 RPL18A RPL19 RPL21 RPL22 RPL23 RPL23A RPL24 RPL26 RPL27 RPL27A RPL28 RPL29 RPL3 RPL30 RPL31 RPL32 RPL34 RPL35 RPL35A RPL36 RPL36A RPL37A RPL38 RPL4 RPL5 RPL6 RPL7 RPL7A RPL8 RPL9 RPLP0 RPLP1 RPLP2 RPN1 RPN2 RPS10 RPS11 RPS12 RPS13 RPS14 RPS15A RPS16 RPS17 RPS18 RPS19 RPS2 RPS20 RPS23 RPS24 RPS25 RPS26 RPS27 RPS27A RPS28 RPS29 RPS3 RPS3A RPS4X RPS5 RPS6 RPS7 RPS8 RPS9 RPSA RRAS RRBP1 RSL1D1 RTN3 RTN4 RUVBL1 RUVBL2 S100A9 SACM1L SAFB2 SAR1A SAR1B SCAMP3 SCARB2 SCCPDH SCD SCP2 SDF2 SDF2L1 SDR16C5 SEC11A SEC22B SEC61A1 SEC61B SEC63 SEL1L SELENOK SELENOS SEPTIN10 SEPTIN6 SEPTIN7 SEPTIN9 SERBP1 SERPINB12 SERPINB3 SERPINH1 SET SFN SFPQ SKP1 SLC16A1 SLC16A3 SLC1A3 SLC1A5 SLC25A3 SLC25A4 SLC25A5 SLC25A6 SLC27A2 SLC2A1 SLC2A3 SLC30A1 SLC30A7 SLC38A2 SLC3A2 SLC43A3 SLC7A5 SMARCA4 SMARCA5 SMARCE1 SMC2 SMC3 SMIM12 SND1 SNRNP200 SNRPD3 SNU13 SOAT1 SP1 SPART SPCS3 SPDL1 SPTAN1 SPTBN1 SPTLC1 SQLE SQSTM1 SRP14 SRP72 SRP9 SRPRA SRPRB SSBP1 SSR1 SSR3 SSR4 SSRP1 STBD1 STOM STT3A SUMF2 SUMO3 SUN1 SUPT16H SURF4 SYNCRIP SYTL4 TACC1 TAGLN2 TANC1 TAOK1 TAPBP TARDBP TBL2 TCOF1 TCP1 TECR TFAP2E TFCP2 TFRC TGM1 TGM3 TKT TM9SF2 TM9SF3 TMED10 TMED2 TMED7 TMED9 TMEM259 TMEM263 TMEM33 TMEM43 TMEM53 TMPO TMT1A TMX1 TMX2 TMX4 TNPO1 TOMM34 TOMM40 TOP1 TOP2A TOR1AIP1 TOR1AIP2 TPD52 TPD52L1 TPD52L2 TPI1 TPM3 TPRG1L TRA2B TRABD TRAP1 TRIM28 TRIM4 TRIP13 TUBA1A TUBA1B TUBA1C TUBA4A TUBB TUBB4B TUBB8 TUFM TXLNA TXN TXNDC12 TXNDC5 UBE2G2 UBE2N UBE4A UBQLN1 UBQLN4 UBTF UBXN4 UFL1 UGGT1 UHRF1 UQCRC2 UQCRH UQCRQ USP33 VAMP2 VAMP8 VAPA VAPB VARS1 VAT1 VCL VCP VDAC1 VDAC2 VIM VKORC1 VPS13C VRK1 VTN XRCC5 XRCC6 YBX1 YES1 YIPF5 YWHAB YWHAE YWHAG YWHAQ YWHAZ YY1 ZBED1 ZC3HAV1 ZFYVE1 ZMPSTE24 ZNF24 ZNF326

Column: Table2.XLSX-filtered_data_only-Name; Table2.XLSX-analysis-Name
Caption: Click here for additional data file
Genes (307): AAAS ABHD5 ACACA ACSL3 ACSL4 ACTB AGPS AHNAK AIFM2 ALDOA ALG2 ALG5 ANKLE2 ANXA2 ARFGAP1 ARL1 ASPH ATL3 ATP1A1 ATP2A2 ATP5F1A ATP5F1B AUP1 BAG2 BANF1 BASP1 BCAP31 BSG C18orf32 CALM1 CALR CALU CANX CAV2 CCNB1 CCNB2 CCT2 CCT3 CCT4 CCT5 CCT6A CD44 CD55 CD59 CDK1 CKAP4 CLPTM1 CLPTM1L CNPY2 COMT CYB5R3 DDOST DESI2 DHDDS DHRS1 DHRS3 DHRSX DNAJA1 DNAJB11 DNAJC9 DYNC1H1 EEF1A1 EEF1B2 EEF1D EEF1G EEF2 EIF2S3 EIF4A1 ELMOD2 ENO1 EPRS1 ERGIC1 ERP29 ESYT1 FAAH2 FAF2 FAM177A1 FBXL20 FOLR1 GALNT2 GANAB GAPDH GK5 GNAI3 GNB2 GPAT4 H2AZ1 H4C1 HINT3 HNRNPA1 HNRNPA2B1 HNRNPH1 HNRNPK HNRNPU HSD17B11 HSD17B4 HSD17B7 HSDL1 HSP90AA1 HSP90AB1 HSP90B1 HSPA1A HSPA5 HSPA8 HSPA9 HSPD1 HSPE1 HTATIP2 HYOU1 IQGAP1 ITGB1 KIF16B KPNB1 KTN1 LDAF1 LDAH LGALS1 LMAN1 LMAN2 LMNA LMNB1 LMNB2 LPCAT1 LPCAT2 LPCAT4 LRRC59 LSS MACROH2A1 MANF MAP4 MARCKS MLEC MYDGF MYH9 MYL6 NPM1 NSDHL NUCLEOLIN NUP155 NUS1 OTULINL P4HA1 P4HB PA2G4 PABPC1 PARP1 PCBP2 PCYOX1 PDIA3 PDIA4 PDIA6 PGRMC1 PGS1 PHB1 PHGDH PISD PITPNB PKMYT1 PLA2G4A PLIN2 PLIN4 PLIN5 PLOD1 PLOD2 PNPLA2 PNPLA3 PON2 POR PPIA PPIB PPP1CC PPP1R15B PRDX1 PRDX4 PRKCSH PRKDC PRR11 RAB10 RAB11B RAB12 RAB14 RAB18 RAB1A RAB1B RAB20 RAB21 RAB27A RAB27B RAB29 RAB2A RAB2B RAB30 RAB31 RAB32 RAB34 RAB35 RAB3D RAB43 RAB4A RAB5A RAB5B RAB5C RAB7A RAB8A RAB9A RAC1 RALA RAN RAP1B RBBP4 RCC1 RCN1 RDH10 RDH11 RDH14 RHOA RHOG RPL10 RPL10A RPL11 RPL12 RPL13 RPL13A RPL14 RPL15 RPL17 RPL18 RPL18A RPL19 RPL21 RPL22 RPL23 RPL23A RPL24 RPL27 RPL27A RPL3 RPL31 RPL36A RPL4 RPL5 RPL6 RPL7 RPL7A RPL8 RPL9 RPLP0 RPLP2 RPN1 RPN2 RPS11 RPS16 RPS2 RPS23 RPS27 RPS27A RPS3 RPS3A RPS4X RPS7 RPS8 RRBP1 RTN4 SCCPDH SCP2 SDF2L1 SDR16C5 SEC22B SERPINH1 SLC27A2 SLC3A2 SLC7A5 SPDL1 SQLE SQSTM1 SRPRA SRPRB SSR1 SSR4 STBD1 STOM SUN1 SURF4 TCP1 TFRC TMED10 TMT1A TOP2A TPD52 TPRG1L TRABD TUBB TUBB4B TXNDC5 UBE2G2 UBTF UBXN4 USP33 VAT1 VCP VDAC1 VDAC2 VIM VPS13C XRCC5 YWHAE YWHAZ
